Paper: PMC10611741 (part 2 of 3)
Gene lists read by software from the paper's tables and supplementary files (Rummagene). Names were converted to human gene symbols, whatever the organism studied; row order is not kept.

Column: 41467_2023_42531_MOESM24_ESM.xlsx-SD21-ENSG
Caption: of the 332 OMIM disease genes that are affected by sequence homology (Supplementary Data **21**)  Supplementary Data 21
Genes (2274): AACS AADAC AAK1 AAMDC ABCC6 ABCD1 ABCF2 ABCF2-H2BK1 ABI1 ABITRAM ABRAXAS1 ABT1 ACAA1 ACAD11 ACADM ACAN ACKR4 ACOT1 ACOT2 ACR ACSL3 ACSM2A ACSM2B ACSM3 ACSM5 ACTR3 ACTR3B ACTR3C ADAM20 ADAM21 ADAMTS7 ADAMTSL2 ADCK5 ADCY10 ADGRE2 ADGRE3 ADGRE5 ADGRF5 ADGRG7 ADGRL2 ADGRV1 ADK ADM5 ADORA2B AEBP1 AFG3L2 AGAP9 AGER AGK AGPAT1 AGPAT5 AGPS AHCTF1 AHCYL2 AIFM1 AK2 AK4 AKAP17A AKAP8 AKIRIN2 AKNA AKR1B10 AKR1B15 AKR1C1 AKR1C2 AKR1C3 AKR1D1 AKR7A2 AKTIP ALG10 ALG10B ALG3 ALKBH3 ALMS1 ALOX15 ALPG ALPK1 ALPP AMD1 AMELY AMMECR1L AMN1 AMY1A AMY1B AMY1C AMY2A AMZ2 ANAPC1 ANAPC10 ANKFY1 ANKH ANKRD11 ANKRD18A ANKRD18B ANKRD26 ANKRD30A ANKRD30B ANKRD36 ANKRD36B ANKRD36C ANKRD49 ANKRD54 ANKRD62 ANP32A ANTXRL ANXA8 AOC3 AP1B1 AP1S2 AP2B1 APEH APOBEC3A APOBEC3B APOBEC3D APOBEC3F APOBEC3G APOC1 APOLD1 APOO APTX AQP12A AQP12B AREG ARF4 ARGFX ARHGAP11A ARHGAP11B ARHGAP21 ARHGAP23 ARHGAP27 ARHGEF35 ARHGEF37 ARHGEF5 ARIH2 ARL17A ARL17B ARL5A ARL6IP1 ARMC10 ARMC8 ARMCX5-GPRASP2 ARMCX6 ARMH4 ARSD ARSF ARSG ARSL ASAH2 ASAH2B ASB9 ASH2L ASIC2 ASIP ASL ASMT ASMTL ASNS ATAD3A ATAD3B ATAD3C ATF1 ATG12 ATG4A ATP1B1 ATP1B3 ATP5F1B ATP5F1C ATP5MK ATP5PF ATP6V0E2 ATP6V1E1 ATP8A2 AURKA AXDND1 AZGP1 B3GALNT1 B3GALNT2 B3GAT3 B3GNT2 B4GALNT2 BAAT BAIAP2L1 BASP1 BBIP1 BBS2 BCAS2 BCL2L12 BCLAF1 BCOR BCR BDH2 BDP1 BEND3 BEND7 BET1 BIN2 BLOC1S2 BMI1 BMP6 BMP8A BMP8B BMPR1A BMS1 BNIP2 BOLA2 BOLA2B BPTF BRAF BRCA2 BRCC3 BRD9 BRDT BRF1 BRI3 BRIX1 BRK1 BRWD1 BTBD10 BTBD6 BTBD7 BTBD8 BTG1 BTG3 BTG4 BTN3A2 BTN3A3 BTNL3 BTNL8 BUB3 BZW1 C11orf98 C14orf39 C15orf40 C1QL1 C1QTNF9 C1QTNF9B C22orf42 C3 C4A C4B CA5A CA5B CAB39 CABYR CACYBP CALM1 CALN1 CAND2 CAP1 CAP2 CAPN12 CAPN8 CARD16 CARM1 CARS1 CASK CASP1 CASP3 CASTOR2 CATSPER2 CBX5 CCDC126 CCDC127 CCDC144A CCDC146 CCDC158 CCDC188 CCDC192 CCDC38 CCDC74A CCDC74B CCNB2 CCNB3 CCND2 CCNG1 CCNH CCNJ CCNT2 CCSER2 CCT8 CCZ1 CCZ1B CD177 CD36 CD46 CD83 CD8B CD8B2 CD99 CDC14C CDC20 CDC25A CDC26 CDC42EP3 CDIN1 CDK11A CDK11B CDK4 CDK5 CDK7 CDK8 CDR2 CDRT15 CDRT15L2 CDV3 CDYL CEL CELA2A CELA2B CELA3A CELA3B CEND1 CENPC CENPI CENPP CEP164 CEP170 CEP57L1 CEP83 CES1 CES5A CFAP97 CFC1 CFC1B CFH CFHR1 CFHR2 CFHR3 CFHR4 CFTR CGGBP1 CHFR CHIA CHMP1A CHMP4B CHRFAM7A CHRNA7 CHTF8 CIAPIN1 CIDEC CISD1 CKAP2 CKB CKMT1A CKMT1B CLCN3 CLDN14 CLDN22 CLDN24 CLEC17A CLEC18A CLEC18B CLEC18C CLEC1A CLEC4A CLEC4D CLEC4G CLIC1 CLIC4 CLK2 CLK3 CLNS1A CLSTN1 CLUH CNGB3 CNN3 CNOT4 CNOT6L CNR2 CNTLN CNTN4 CNTN6 CNTNAP3 CNTNAP3B CNTNAP3C COBL COL11A2 COMMD3-BMI1 COP1 COPG2 COPS5 COQ10B CORO1A COX10 COX11 COX17 COX5A COX7B COX7C COXFA4 CPAMD8 CPD CPEB1 CPLANE1 CPM CPSF1 CR1 CR1L CRACD CRB3 CREB1 CREB3L4 CRLF2 CRLF3 CROCC CRP CRYBB2 CSF2RA CSF2RB CSH1 CSH2 CSNK1A1 CSNK1G2 CSPG4 CSPP1 CST2 CT55 CTAG1A CTAG1B CTAGE15 CTAGE6 CTAGE9 CTDSPL2 CTNNA1 CTRB1 CTRB2 CUBN CUL1 CUL7 CUX2 CXADR CXCL1 CXCR2 CXorf49 CXorf49B CXorf51A CXorf51B CYP21A2 CYP2A7 CYP2B6 CYP2D6 CYP2F1 CYP4A11 CYP4A22 CYP4F2 CYP4F3 CYP4Z1 DACH1 DAP3 DAZ1 DAZ2 DAZ3 DAZAP2 DBF4 DBT DCAF13 DCLRE1C DDAH2 DDT DDTL DDX10 DDX11 DDX19A DDX19B DDX39A DDX50 DDX55 DEFB103A DEFB103B DEFB104A DEFB104B DEFB105A DEFB105B DEFB106A DEFB106B DEFB107A DEFB107B DEFB4A DEFB4B DENND10 DENND1C DEPDC1B DERA DERPC DFFB DGKH DGKZ DHFR DHRS4 DHRS4L2 DHRS7 DHRSX DHX32 DHX40 DHX9 DIS3L2 DKKL1 DLAT DLEC1 DLGAP1 DLGAP5 DLST DMBT1 DMRTC1 DMRTC1B DNAAF11 DNAH12 DNAJB1 DNAJC25-GNG10 DNAJC8 DNAJC9 DNALI1 DNASE1L1 DND1 DNM1 DOCK11 DOCK3 DOK4 DPH6 DPP3 DPY19L1 DPY19L4 DPY30 DRAXIN DTX2 DUOX1 DUOX2 DUS2 DUSP12 DYNC1I2 DYNLT3 E2F3 E2F4 EBAG9 ECD ECEL1 ECT2L EDC3 EDNRA EEF1E1 EEF1G EFCAB11 EFCAB14 EFL1 EFR3B EGLN1 EGLN3 EIF1 EIF2A EIF2B1 EIF3C EIF3CL EIF3F EIF3I EIF4A3 EIF4E2 EIF5 EIF5A2 EIF5AL1 ELF1 ELF2 ELK1 ELL2 ELMO2 ELOVL1 EMB ENPP3 ENSA ENTHD1 ENTPD7 EOLA1 EOLA2 EP400 EPN1 EPN2 EPPK1 EPS15 EPSTI1 ERCC6L ERCC8 ERP29 ERVV-1 ERVV-2 ESPN ESRRA ESYT1 ETFA ETFRF1 EXOC5 EXOC7 EXOG EXOSC3 EXTL2 EYS EZH2 FAAH FAAH2 FABP3 FADS2 FAF2 FAHD2B FAM120A FAM149B1 FAM153A FAM156A FAM156B FAM163B FAM174B FAM177A1 FAM185A FAM236A FAM236B FAM236C FAM236D FAM25G FAM9B FANCD2 FANK1 FAR1 FAR2 FARP1 FARP2 FARSB FAT1 FBP2 FBXO34 FBXO36 FBXW10 FBXW10B FBXW11 FBXW4 FCF1 FCGBP FCGR1A FCGR2A FCGR2B FCGR3A FCGR3B FECH FEN1 FER FFAR3 FGD5 FGF14 FH FKBP1B FKBP6 FKBP9 FLG FLG2 FLNC FLT1 FLYWCH1 FMO5 FNBP1 FNDC3A FNTA FOLH1 FOSL1 FOXD4L3 FOXD4L4 FOXD4L5 FOXK2 FOXN3 FOXO3 FOXO3B FRG1 FRG2 FRG2B FRG2C FRMD4B FRMD5 FRMD8 FSCN1 FSD1L FTO FUCA1 FUT5 FUT6 FYB1 FYTTD1 GABBR1 GABPA GALNT8 GAREM1 GARS1 GATC GBA1 GBP1 GCNA GCNT2 GCOM1 GDI2 GEMIN2 GET1 GET1-SH3BGR GFRA2 GGTLC3 GIMAP5 GJA1 GK3 GLB1 GLDC GLIPR1 GLRX GLRX3 GLTP GLUD1 GLYATL1 GLYATL1B GLYATL2 GM2A GMFB GML GMPS GNAL GNAQ GNG10 GNL2 GNL3L GOLGA5 GOLGA6A GOLGA6B GOLGA6C GOLGA6D GOLGA6L22 GOLGA6L24 GOLGA6L25 GOLGA6L26 GOLGA6L4 GOLGA6L7 GOLGA8A GOLGA8B GOLGA8F GOLGA8G GOLGA8J GOLGA8O GOLGA8S GOLGA8T GOLM2 GON4L GPALPP1 GPAT2 GPHRA GPHRB GPN3 GPR143 GPR149 GPR32 GPR42 GPRASP3 GRAMD1B GRAMD1C GRAP GRAPL GRIP1 GRK3 GRK6 GRM5 GRM8 GSTM1 GSTM2 GSTM4 GSTM5 GSTP1 GSTT2 GSTT2B GTF2F2 GTF2H2 GTF2H2C GTF2I GTF2IRD1 GTF2IRD2 GTF2IRD2B GTPBP6 GUCY1A2 GUSB GXYLT1 GYG1 GYG2 GYPA GYPB H2AC13 H2AC14 H2AZ2 H2BC13 H2BC14 H2BC18 H2BC5 H3-3A H3C13 H3C14 H3C15 H4C11 H4C12 H4C14 H4C15 HAS3 HAUS4 HAUS6 HBA1 HBA2 HBG1 HBG2 HBM HBZ HCAR2 HCAR3 HCFC2 HCN2 HDAC1 HDGF HEATR4 HERC2 HFM1 HGH1 HIC2 HIF1A HINT2 HK2 HLA-B HLA-DRB1 HLA-DRB5 HLA-G HMGA1 HMGB1 HMGB2 HMGN1 HMGN3 HNF4G HNRNPA2B1 HNRNPAB HNRNPC HNRNPCL1 HNRNPCL2 HNRNPCL4 HNRNPD HNRNPF HNRNPH3 HNRNPL HNRNPM HNRNPR HNRNPU HP HPR HPSE2 HS3ST3A1 HS3ST3B1 HS6ST1 HS6ST3 HSD17B1 HSD17B7 HSFX1 HSFX2 HSFX3 HSFX4 HSFY1 HSFY2 HSPA1A HSPA1B HSPA1L HSPA6 HSPA9 HTR7 HYDIN IDS IFI16 IFIT1 IFITM2 IFITM3 IFNA1 IFNA10 IFNA13 IFNA4 IFNA7 IFNAR1 IFNL3 IFNL4 IFT122 IFT70A IFT70B IFT88 IGSF3 IKBKG IL1RAPL2 IL32 IL3RA IL6R IL6ST IL9R IMMP1L IMMT IMPA1 INKA2 INPP5F INTS4 INTS6 IPMK IPO5 IPO7 IPPK IQCM IQSEC3 IRAK3 IRGM ISCA2 ISY1-RAB43 ITM2B JAK2 JAM2 JAM3 JCHAIN JKAMP JTB KANK1 KARS1 KAT5 KATNAL2 KBTBD6 KBTBD7 KCNA5 KCNA6 KCNAB1 KCNJ15 KCNK13 KCNMB3 KCNQ5 KCTD1 KCTD5 KCTD9 KDM4E KDM4F KDM5D KHDC1 KHSRP KIAA0319 KIAA1586 KIAA1671 KIAA2012 KIAA2013 KIF18B KIF27 KIF3A KIF6 KIR2DL1 KIR2DL3 KIR2DL4 KIR2DS4 KIR3DL1 KIR3DL2 KIR3DL3 KLC4 KLF17 KLF3 KLF4 KLF7 KLF8 KLHL17 KLHL2 KLLN KLRC1 KLRC2 KLRC3 KMT2C KPNA2 KRABD4 KRABD5 KRAS KRR1 KRT33A KRT33B KRT6A KRT6B KRT6C KRT8 KRT81 KRT86 KRTAP10-4 KRTAP10-6 KRTAP10-7 KRTAP4-7 KRTAP4-9 KRTAP9-2 KRTAP9-8 KSR1 LAGE3 LAIR1 LAIR2 LAMA2 LAMTOR5 LAPTM4B LARP1 LARP1B LARP4 LBHD1 LCN1 LCORL LETM1 LGALS7 LGALS7B LGALS9 LGALS9B LGALS9C LGMN LILRA6 LILRB1 LILRB2 LILRB3 LIMS3 LIMS4 LIN28A LINS1 LIPA LIPT1 LOC124904411 LOC128966744 LONP2 LRAT LRFN5 LRRC37A LRRC37A2 LRRC37A3 LRRC37B LRRC63 LRRC7 LRRC74B LRRFIP1 LSM12 LSM3 LSM6 LTV1 LUZP4 LYSET LYZL1 LYZL2 M6PR MACROD2 MAGEA2 MAGEA2B MAGEA3 MAGEA6 MAGEA9 MAGEA9B MAGEB6 MAGEB6B MAGED4 MAGED4B MALL MALT1 MAN1A2 MAP1LC3B MAP1LC3BP1 MAP2K1 MAP2K4 MAP4 MARK1 MATCAP1 MBD3L2 MBD3L2B MBD3L3 MBD3L4 MBD3L5 MCFD2 MDK ME2 MEAF6 MED13 MED15 MEF2A MEMO1 MEP1A MEP1B MEST METAP1 METTL15 METTL21A METTL2A METTL2B METTL8 MFAP1 MFSD1 MFSD2B MGAM MGST1 MICAL3 MICU2 MIGA1 MIOX MIPEP MITD1 MKI67 MKRN2OS MLLT10 MMAA MMACHC MMP23B MMP26 MOAP1 MOCS1 MORF4L1 MORF4L2 MPND MPPE1 MPRIP MRE11 MREG MROH1 MRPL15 MRPL19 MRPL2 MRPL20 MRPL22 MRPL3 MRPL30 MRPL32 MRPL37 MRPL45 MRPL48 MRPL49 MRPL51 MRPL9 MRPS11 MRPS18A MRPS31 MRPS5 MRRF MRTFB MSANTD2 MSL3 MSN MSRB1 MST1 MSTO1 MSX2 MT1X MTCL1 MTCP1 MTHFD1 MTHFD2 MTIF2 MTRF1L MTX1 MUC12 MUC16 MUC20 MUC5B MUC6 MYH1 MYH13 MYH2 MYH6 MYH7 MYH8 MYL12A MYL6B MYLK MYO9A MZT1 MZT2A MZT2B NACA NACC2 NAIP NAMPT NANOG NAP1L1 NAPEPLD NBEA NBPF1 NBPF10 NBPF15 NBPF20 NBPF3 NBPF4 NBPF6 NCAPD2 NCAPG NCF1 NCK1 NCOA4 NCSTN NDUFA12 NDUFA5 NDUFA9 NDUFB11 NDUFB2 NDUFB6 NDUFV2 NECAP1 NEFH NEFL NEFM NEK9 NFE2L3 NFU1 NGLY1 NIFK NIPA1 NKAIN1 NKAIN3 NKAP NLGN4X NLGN4Y NLRP5 NLRP9 NMD3 NME1-NME2 NME2 NME7 NME9 NMNAT1 NOC2L NOL3 NOL8 NOMO1 NOMO3 NONO NOS2 NOTCH2 NOTCH2NLA NOTCH2NLB NOTCH2NLC NOTCH2NLR NOX4 NPC2 NPEPPS NPIPA6 NPIPB12 NPIPB13 NPIPB15 NPIPB4 NPIPB5 NPIPB7 NPIPB8 NPIPB9 NPSR1 NSD1 NSF NSRP1 NSUN2 NSUN5 NT5C3A NTM NUCKS1 NUDT10 NUDT11 NUDT16 NUDT4 NUDT4B NUFIP1 NUP210 NUTM2A NUTM2B NUTM2D NUTM2E NUTM2F NUTM2G NXF2 NXF2B NXN NXPE2 NXT1 OAZ3 OBP2A OBP2B OCLN OCM OCM2 ODAD2 OFD1 OGFOD1 OLA1 OPCML OPN1MW OPN1MW2 OPN1MW3 OR10G4 OR10G9 OR10H1 OR10H2 OR13C2 OR13C5 OR1D4 OR1D5 OR1E1 OR1E2 OR1L4 OR1L6 OR2A1 OR2A4 OR2A42 OR2A7 OR2AJ1 OR2F1 OR2L3 OR2L8 OR2T2 OR2T27 OR2T29 OR2T3 OR2T34 OR2T35 OR2T5 OR2T7 OR3A2 OR3A3 OR4C46 OR4D1 OR4F17 OR4F5 OR4M1 OR4M2 OR4M2B OR4N2 OR4N4 OR4N4C OR51A2 OR51A4 OR52I1 OR52I2 OR5H1 OR5H15 OR5M1 OR5M10 OR5M3 OR6B2 OR6B3 OR8B2 OR8B3 ORM1 ORM2 OSBPL10 OSBPL9 OSTC OSTF1 OTOA OTOP1 OTUD4 OTUD7A OTX2 OVOL2 OXCT2 OXNAD1 OXR1 P2RX6 P2RY8 PABPC1L2A PABPC1L2B PABPC3 PAEP PAFAH1B1 PAGE2 PAGE2B PAICS PAIP1 PALD1 PARG PARP1 PARP11 PARP4 PATJ PAWR PBX2 PCDH11X PCDH11Y PCDH15 PCDH8 PCDHA1 PCDHA2 PCDHA3 PCDHA4 PCDHA5 PCDHA6 PCDHA7 PCDHA8 PCDHA9 PCDHB10 PCDHB13 PCDHB2 PCDHB3 PCDHB8 PCDHB9 PCDHGA1 PCDHGA2 PCDHGA3 PCDHGA4 PCDHGA5 PCDHGA6 PCDHGA7 PCDHGA8 PCDHGB1 PCDHGB2 PCDHGB3 PCDHGB4 PCDHGB5 PCMTD1 PCNX4 PCSK2 PCSK7 PDCD6 PDCD6IP PDCL2 PDE3A PDE4DIP PDIA3 PDPK1 PDPR PDSS1 PDXDC1 PDZK1 PEBP1 PEX1 PEX12 PFN2 PGA3 PGA4 PGAM5 PGC PGD PGK1 PHACTR2 PHB2 PHC1 PHF2 PHF20 PHKA1 PHKG1 PHLDB1 PHYKPL PI4KA PIEZO1 PIEZO2 PIGH PIGN PIGP PIGU PIK3CA PIKFYVE PIN1 PIN4 PITPNB PKD1 PKP4 PLA2G10 PLAC9 PLCXD1 PLEKHA3 PLEKHA8 PLEKHB2 PLEKHH1 PLEKHM1 PLG PLGLB1 PLGLB2 PLGRKT PLXDC1 PLXNA3 PMM2 PMPCA PMS2 PNKD PNLIP PNPLA4 PNPLA8 PNPT1 PNRC2 POC1B POLD2 POLH POLR2C POLR2J POLR2J2 POLR2J3 POLR2M POLR3D POLR3G POLRMT POM121 POM121C POMZP3 POPDC2 POTEB POTEB2 POTEB3 POTEC POTED POTEE POTEF POTEH POTEI POTEJ POTEM POU5F1 PPAT PPIE PPIH PPIL1 PPIP5K1 PPM1A PPP1R12B PPP1R26 PPP1R42 PPP1R8 PPP2R2D PPP2R3B PPP6R2 PPT1 PQBP1 PRADC1 PRAF2 PRAMEF1 PRAMEF13 PRAMEF14 PRAMEF19 PRAMEF20 PRAMEF25 PRAMEF7 PRAMEF8 PRAMEF9 PRB1 PRB2 PRDM7 PRDM9 PRDX1 PRELID2 PRH1 PRH2 PRKAR1A PRKRIP1 PRKX PRMT1 PRMT5 PRR23D1 PRR23D2 PRRC2C PRSS3 PRSS53 PRXL2A PSG1 PSG11 PSG2 PSG8 PSMA3 PSMA8 PSMB3 PSMB7 PSMD12 PSMD4 PSMD7 PSMD8 PSPC1 PSPH PTBP1 PTEN PTP4A2 PTPN2 PTPN20 PTPRC PUDP PWWP2A PXDNL PYGO2 PYM1 PYROXD1 R3HDM2 RAB11A RAB11FIP1 RAB31 RAB3GAP2 RAB40A RAB40AL RAB42 RAB43 RAB5C RAB6C RAB6D RABL2A RABL2B RABL6 RACGAP1 RAD1 RAD51AP1 RAET1L RAF1 RALGAPA1 RALGAPA2 RALGPS2 RAMAC RAMACL RAP1A RAP1B RARS1 RASA4 RASA4B RB1 RBAK-RBAKDN RBBP4 RBBP8 RBFOX2 RBM14-RBM4 RBM4 RBM43 RBM48 RBM4B RBM8A RBMS1 RBMS2 RBMS3 RBMY1A1 RBMY1B RBMY1D RBMY1E RBPMS2 RCBTB2 RCC1L RCL1 RCN1 RDM1 RDX RECQL REEP5 RERG RETREG3 RFC3 RFC5 RFESD RFPL4A RFPL4AL1 RFTN1 RGPD1 RGPD5 RGPD6 RGS17 RHBDF1 RHCE RHD RHEB RHOBTB3 RHOT1 RHOXF2 RHOXF2B RHPN2 RIMKLB RIOK3 RLN1 RLN2 RMDN1 RMND5A RNASEH2C RNF11 RNF111 RNF123 RNF152 RNF2 RNF216 RNF5 RNF6 RNF7 RNFT1 RNGTT RNPS1 ROBO2 ROCK1 ROM1 ROPN1 ROPN1B RP9 RPA1 RPAP2 RPGRIP1 RPIA RPL10 RPL32 RPL41 RPL7L1 RPL8 RPN1 RPS10 RPS10-NUDT3 RPS13 RPS17 RPS25 RPS6KA2 RPS9 RRN3 RSPH10B RSPH10B2 RSPH9 RSRP1 RSU1 RTEL1 RTN3 RUFY2 RUFY4 RUNX1 RYK SAA1 SAA2 SAA2-SAA4 SAFB SAFB2 SALL1 SAMD11 SAMM50 SAV1 SAXO2 SBDS SBF1 SCAMP3 SCD SCOC SCX SDC4 SDHA SDHC SEC13 SEC14L1 SEC14L6 SELENOH SELENOW SEM1 SEPHS2 SEPTIN10 SEPTIN14 SEPTIN2 SEPTIN7 SERF1A SERF1B SERHL2 SERP1 SERPINA7 SERPINH1 SETD4 SF3A3 SFT2D2 SFTPA1 SFTPA2 SH2B1 SH3GL1 SHC1 SHLD2 SHMT1 SHOX SHQ1 SHROOM2 SIAE SIAH1 SIGLEC11 SIGLEC14 SIGLEC16 SIGLEC5 SIMC1 SIRPA SKA2 SKP1 SLAMF6 SLC10A5 SLC16A1 SLC16A14 SLC16A6 SLC22A10 SLC22A3 SLC24A2 SLC25A14 SLC25A17 SLC25A18 SLC25A20 SLC25A24 SLC25A33 SLC25A38 SLC25A40 SLC25A51 SLC25A6 SLC2A13 SLC2A14 SLC2A3 SLC2A9 SLC30A9 SLC31A1 SLC35E1 SLC35E2B SLC47A1 SLC4A10 SLC4A1AP SLC60A2 SLC6A6 SLC71A2 SLC9A7 SLC9B2 SLFN11 SLFN12L SLFN13 SLX1A SLX1B SMAGP SMC4 SMCO2 SMCO4 SMCR8 SMIM12 SMIM29 SMN1 SMN2 SMPD4 SMR3A SMR3B SMUG1 SMURF2 SNAI1 SNAP23 SNAPC5 SNRNP25 SNRPB SNRPF SNTB1 SNX25 SNX29 SNX5 SNX6 SNX8 SOCS2 SORD SOX5 SP140 SP140L SP3 SPA17 SPACA5 SPACA5B SPAG11A SPAG11B SPANXA1 SPANXA2 SPANXB1 SPANXC SPANXD SPATA13 SPATA20 SPATA31A1 SPATA31D3 SPATA31D4 SPATA31F1 SPATA6 SPATA9 SPCS2 SPDYE1 SPDYE18 SPDYE2 SPDYE2B SPDYE6 SPECC1 SPIDR SPIN2A SPIN2B SPMAP2L SPRY3 SPRYD7 SPTLC1 SQSTM1 SRD5A1 SRD5A3 SRGAP2C SRP19 SRP72 SRP9 SRPK2 SRRM1 SRSF1 SRSF10 SRSF9 SSX2 SSX2B SSX4 SSX4B ST13 ST3GAL1 ST3GAL3 ST6GALNAC4 STAG2 STAR STAT5A STAT5B STEAP1 STEAP1B STIP1 STK11 STK24 STK25 STK31 STK33 STMN1 STMN3 STRADB STRC STS STX8 STXBP4 SUB1 SUCLA2 SUCLG2 SUDS3 SUGCT SUGT1 SULT1A3 SULT1A4 SUMF1 SUMO2 SUPT16H SUPT4H1 SURF6 SUSD2 SUZ12 SYNC SYT14 SYT3 SYVN1 TAB3 TACC1 TAF11L10 TAF11L3 TAF11L5 TAF11L7 TAF11L9 TAF12 TAF13 TAF9B TAFA2 TAGLN2 TARDBP TARS2 TAS2R30 TAS2R31 TAS2R43 TAS2R46 TATDN2 TBC1D26 TBC1D28 TBC1D2B TBC1D3C TBC1D3H TBC1D3K TBC1D3L TBC1D8 TBC1D9 TBL1X TBL1Y TBX20 TCAF1 TCAF2 TCF19 TCF3 TCF4 TCHH TCP11X1 TCP11X2 TDG TECR TEKT4 TET1 TFAM TGIF1 TGIF2 TGIF2-RAB5IF TGIF2LX TGIF2LY THAP5 THOC2 THOC3 THRAP3 THSD1 THUMPD1 THUMPD3 TIMM17B TIMM23 TIMM23B TIMM8A TIPIN TLE1 TLK1 TLK2 TLR1 TLR6 TMA16 TMCC1 TMEM116 TMEM131 TMEM135 TMEM161B TMEM167A TMEM181 TMEM183A TMEM185A TMEM191B TMEM191C TMEM231 TMEM236 TMEM248 TMEM50A TMEM74 TMEM97 TMF1 TMLHE TMPO TMPRSS11F TMT1A TMX2 TNKS2 TNPO1 TNRC18 TNXB TOB2 TOM1L1 TOP3B TOX4 TPM3 TPM4 TPRG1L TPRX1 TPRX2 TPSAB1 TPSB2 TPST2 TPTE2 TPTEP2-CSNK1E TRAF6 TRAPPC2 TREH TRIAP1 TRIM16 TRIM26 TRIM43 TRIM43B TRIM49 TRIM49B TRIM49C TRIM49D1 TRIM49D2 TRIM50 TRIM59 TRIM61 TRIM64 TRIM64B TRIM73 TRIM74 TRMT10B TRPA1 TRPC6 TRPM3 TSEN2 TSHR TSLIG1 TSPEAR TTC3 TTC39C TTC4 TTN TUBA1B TUBA1C TUBA3D TUBA3E TUBB2A TUBB2B TUBB4A TUBB6 TUBB8 TUBB8B TUBG1 TUBGCP3 TUFM TULP3 TULP4 TVP23B TVP23C TVP23C-CDRT4 TWF1 TXNDC5 TXNL4B TYR TYRO3 TYW1 TYW1B TZMP1 UBB UBE2G1 UBE2H UBE2M UBE2N UBE2Q2 UBE2W UBE3A UBFD1 UBQLN4 UBTD2 UGT2A3 UGT2B15 UGT2B17 UGT2B4 UHRF1 UHRF2 ULBP2 UMAD1 UNC5D UNC80 UNC93A UNG UPK3B UPK3BL1 UQCRC2 UQCRFS1 URGCP USF1 USP18 USP24 USP32 USP8 USP9Y UVSSA VAMP7 VCX3A VCX3B VCY VCY1B VDAC1 VDAC3 VEZF1 VKORC1L1 VN1R4 VNN1 VOPP1 VPS25 VPS26A VPS26B VPS35 VTA1 VWA3B VWA5B2 VWA8 VWF WARS1 WASF1 WASHC2A WASHC2C WBP11 WBP2 WDR45 WDR45B WDR55 WDR70 WHR1 WIZ WWC2 WWOX WWP1 XAGE2 XBP1 XG XIAP XKR3 XKR4 XPOT XRCC4 XRCC5 XRCC6 YAP1 YBX2 YBX3 YES1 YME1L1 YRDC YTHDF1 YTHDF2 YWHAE YY1 YY1AP1 ZACN ZBED1 ZBTB25 ZBTB44 ZC3H10 ZC3H11B ZC3H11C ZC3H12B ZDHHC11 ZDHHC11B ZDHHC20 ZDHHC4 ZDHHC8 ZEB2 ZFAND6 ZFP64 ZFPM2 ZFR ZFYVE9 ZIK1 ZKSCAN7 ZMYM2 ZNF100 ZNF114 ZNF124 ZNF140 ZNF181 ZNF248 ZNF26 ZNF286A ZNF300 ZNF302 ZNF317 ZNF320 ZNF322 ZNF324 ZNF324B ZNF354A ZNF354B ZNF415 ZNF417 ZNF419 ZNF443 ZNF444 ZNF451 ZNF468 ZNF479 ZNF485 ZNF492 ZNF519 ZNF525 ZNF552 ZNF585A ZNF585B ZNF586 ZNF587 ZNF587B ZNF589 ZNF592 ZNF605 ZNF630 ZNF646 ZNF652 ZNF654 ZNF658 ZNF660 ZNF674 ZNF680 ZNF701 ZNF717 ZNF730 ZNF761 ZNF765 ZNF773 ZNF799 ZNF813 ZNF814 ZNF839 ZNF84 ZNF852 ZNF888 ZNF891 ZNF91 ZNF92 ZNF98 ZNG1A ZNG1B ZNG1C ZNG1E ZNG1F ZNHIT1 ZNRF2 ZP3 ZPBP ZRSR2 ZSCAN1 ZSWIM5 ZXDA ZXDB ZYG11B

Column: 41467_2023_42531_MOESM18_ESM.xlsx-SD15-Gene_symbol
Caption: call set resulted in 1071 heterozygous VAPs (131 LoF and 940 missense; Supplementary Data **15**)  Supplementary Data 15
Genes (92): AKR1C2 ALMS1 ANAPC1 BOLA2 C4A C4B CEL CES1 CFC1 CFHR1 CFHR2 CFTR CORO1A CSF2RA CYP21A2 DCLRE1C DDX11 DUOX2 ELMO2 ESPN FCGR2B FCGR3A FCGR3B FLG FLNC GBA1 GJA1 GLDC GRAP HBG1 HBG2 HS6ST1 HYDIN IFT122 IKBKG IL6ST KCNA5 KRT6B KRT6C KRT81 KRT86 MAP2K1 MOCS1 MRE11 MRRF MSL3 MSN MSTO1 MTHFD1 MUC5B MYLK NCF1 NEFH NOTCH2 OCLN ODAD2 OFD1 OPN1MW OTOA PHC1 PIEZO2 PLEKHM1 PMS2 PSMD12 RALGAPA1 ROBO2 RPL10 RPS17 SALL1 SFTPA1 SLC25A38 SLC9A7 SMN1 SMPD4 SOX5 SRD5A3 SSX2 STRC TMLHE TNXB TSEN2 TUBB2B TUBB4A TUBB8 TUBG1 UBE3A USP18 VWF WDR45 YY1AP1 ZEB2 ZP3
